Paper: PMC9575257
Gene lists read by software from the paper's tables and supplementary files (Rummagene). Names were converted to human gene symbols, whatever the organism studied; row order is not kept.

Column: 12935_2022_2729_MOESM1_ESM.docx-0-Gene
Caption: The hFOB**1**  Additional file 1: Table S1. Risk coefficients of three PRGs. Table S2. Risk coefficients of six PRLs. Table S4. Primers used in this study
Genes (6): CHMP4C GSDMA GZMA BAK1 CASP1 CASP6

Column: 12935_2022_2729_MOESM2_ESM.xlsx-Sheet1-AIM2
Caption: collected from previous articles [14, 16–18] and MSigDB (http://www.gsea-msigdb.org/gsea/msigdb/), as shown in Additional file **2**  Additional file 2: Table S3. The 57 PRGs
Genes (56): PYCARD CASP3 GPX4 CHMP2A TNF NLRP6 GSDMD BAX ZBP1 NLRP2 PJVK PRKACA GSDMC PLCG1 TP63 CASP1 IRF2 NOD2 NLRP9 CHMP2B DHX9 CHMP4C CASP5 CYCS NLRC4 TIRAP ELANE NOD1 IRF1 CASP4 CHMP4A IL1B CASP6 NLRP7 NLRP3 SCAF11 IL18 GZMA APIP CHMP7 IL6 CHMP3 GSDMB CHMP4B CHMP6 IL1A GSDME NLRP1 GZMB NAIP CASP8 BAK1 TP53 HMGB1 CASP9 GSDMA
